Source: Rummagene, which extracts columns of genes from supplementary tables. Genes are given as human symbols even where the study used another organism, and not in the table's order.

Genes (7): COL11A1, EDN2, EGR2, GDF6, HBB, MAK, THBS4
Column: AGS3-9-926.nxml-TABLE_3-Genes

Paper: PMC12414586
